Gene lists read by software from the paper's tables and supplementary files (Rummagene). Names were converted to human gene symbols, whatever the organism studied; row order is not kept.

Genes (35): TEX29, HLA-DQB2, CD74, CTSS, ETV7, CD38, IDO1, HLA-DRA, CXCL11, HLA-DMB, IL18BP, HLA-DQB1, GBP6, HLA-DPA1, DIO2, ZNF804A, CIITA, GBP4, GBP1, SERPING1, ANXA10, TNFSF10, CXCL10, HLA-DMA, HLA-DOA, LGALS9, HLA-DRB5, SPTA1, HLA-DRB1, TMEM239, RAMP3, IRF1, GBP2, HLA-DPB1, CXCL9
Column: NIHMS2026129-supplement-Supplemental_Material__Tables__Figures__and_original_Blots.pdf-0-GBP5; NIHMS2026129-supplement-Supplemental_Material__Tables__Figures__and_original_Blots.pdf-0-ENSG00000154451

Genes (40): APOL2, GIMAP2, SLC2A5, APOL1, PTPRR, IL12RB1, NLRC5, ITK, GBP3, TNFRSF14, SOCS1, STAT1, SLC35F1, APOL4, TMEM229B, TTC22, MDGA1, HAPLN3, WARS1, PRRG4, XAF1, BATF2, TAP1, CEACAM1, C1R, BTN3A3, SAMD9L, TMEM140, PARP9, C9orf153, C1S, PSMB10, TRIM22, SSTR2, PARP14, APOL6, PLAAT4, BTN3A1, MEFV, ICAM1
Column: NIHMS2026129-supplement-Supplemental_Material__Tables__Figures__and_original_Blots.pdf-1-USP30-AS1; NIHMS2026129-supplement-Supplemental_Material__Tables__Figures__and_original_Blots.pdf-1-ENSG00000256262

Genes (38): PELI2, TRIM5, HLA-E, SMTNL1, IFI35, ADAMTS17, PARP8, STAT2, HLA-F, CD274, TPO, RTP4, CD7, CA13, EPSTI1, TMPRSS3, HELB, GLDN, GCH1, PTGIS, PDCD1LG2, TAP2, BTN3A2, LAP3, MX2, IL15RA, ADAP1, APOL3, IRF2, TRANK1, FBXO32, DTX3L, NUGGC, CLIC2, LYPD5, CHRD, TCAF2, SECTM1
Column: NIHMS2026129-supplement-Supplemental_Material__Tables__Figures__and_original_Blots.pdf-2-FAM117B; NIHMS2026129-supplement-Supplemental_Material__Tables__Figures__and_original_Blots.pdf-2-ENSG00000138439

Genes (40): IRF4, ORAI3, UBE2L6, OPRK1, TLR3, TNFSF15, PSMB9, TRIM21, OAS2, HELZ2, PLAAT2, SP110, SAMHD1, SEPTIN4, JAK2, SLC15A3, SOX9, TNC, GPR83, PARP10, TRMT9B, IFIH1, BMAL2, STX11, C3, ACSL5, CTSO, SH3TC2, IFI30, DEXI, SETBP1, KCNK5, DYSF, SPATA1, PSMB8, RNF213, APOBEC3G, IFITM1, PHACTR1, ART3
Column: NIHMS2026129-supplement-Supplemental_Material__Tables__Figures__and_original_Blots.pdf-3-STX17-AS1; NIHMS2026129-supplement-Supplemental_Material__Tables__Figures__and_original_Blots.pdf-3-ENSG00000255145

Genes (33): CFH, ERAP2, SYNPO2, TIMP3, CYP4B1, FOXP2, DDX60L, MEF2C, KIAA0513, H3-7, UBR2, HLA-B, RND3, BRD3, SESN3, KCNJ2, EGLN3, SLITRK2, IL15, CIMAP1C, RORB, ZSWIM6, PANX1, PLXNC1, IRF9, TGM2, MYO18A, KIAA0040, UBA7, RBMS2, SFMBT2, TMEM154, CTSK
Column: NIHMS2026129-supplement-Supplemental_Material__Tables__Figures__and_original_Blots.pdf-4-RBM47

Genes (32): H3-7, KIAA0513, RND3, BRD3, CYP4B1, CFH, KCNJ2, SESN3, TGM2, ERAP2, UBA7, EGLN3, SLITRK2, KIAA0040, PANX1, IRF9, SYNPO2, DDX60L, MEF2C, TIMP3, IL15, ZSWIM6, RBMS2, RORB, SFMBT2, CIMAP1C, CTSK, UBR2, FOXP2, TMEM154, PLXNC1, HLA-B
Column: NIHMS2026129-supplement-Supplemental_Material__Tables__Figures__and_original_Blots.pdf-4-ENSG00000163694

Genes (39): ERAP1, ABCA6, DDX60, TAPBPL, CALCOCO2, SLC12A7, XRN1, POLI, CASP1, TLCD2, PCDHGA6, KLF3, NKX3-1, PDE10A, SP100, PDGFRB, CASP10, MLLT3, ANTXR2, AFF1, RABGAP1L, OAS3, RNF19B, ST6GAL1, L3HYPDH, ADAR, ETV6, FBXO6, MDM2, ADRB1, PPARGC1B, KLHL3, PDE5A, POPDC1, HEATR4, PSME2, POU2F3, DHX58, CSF1
Column: NIHMS2026129-supplement-Supplemental_Material__Tables__Figures__and_original_Blots.pdf-5-AC008443_4; NIHMS2026129-supplement-Supplemental_Material__Tables__Figures__and_original_Blots.pdf-5-ENSG00000248514

Genes (40): KIAA1217, SIM2, SNAI1, GCNT3, S1PR2, RNF217, HLA-A, RIGI, PHF11, NMI, NRP2, IFI44L, KLHL24, STAT5A, TNRC18, PARP12, GPM6A, CCSAP, CAMK2D, NEDD4L, CTBS, NREP, GOLM1, MAST3, TNFRSF1B, SYTL3, RHBDF2, TRIB2, HLA-G, ISG20, NT5DC3, TCF4, SLC37A1, LARS2, UBOX5, HFE, TCF20, CD40, DYNC1H1, PDCD4
Column: NIHMS2026129-supplement-Supplemental_Material__Tables__Figures__and_original_Blots.pdf-6-TEP1

Genes (39): HLA-G, LARS2, NEDD4L, RNF217, TCF4, MAST3, SNAI1, IFI44L, SIM2, PDCD4, CD40, NT5DC3, KIAA1217, TCF20, DYNC1H1, PHF11, S1PR2, RHBDF2, CTBS, SYTL3, TNRC18, PARP12, TNFRSF1B, ISG20, NREP, GPM6A, CAMK2D, HLA-A, CCSAP, GCNT3, STAT5A, UBOX5, GOLM1, KLHL24, TRIB2, NMI, SLC37A1, NRP2, RIGI
Column: NIHMS2026129-supplement-Supplemental_Material__Tables__Figures__and_original_Blots.pdf-6-ENSG00000129566

Genes (40): SMCHD1, PDXK, LPP, SAA1, DRAM1, SAT1, CBLB, MBOAT1, TMT1A, EPG5, VCPIP1, MR1, IFIT3, DOCK9, RAB8B, C1RL, SIRT5, TAF8, MAP3K1, MVP, PSME1, MAFB, SOAT1, MMAA, OPTN, RETREG3, IFI6, FAM114A1, HERPUD2, MUC1, TBX15, HERC6, LRIG3, LY6E, OAS1, STON2, BIRC3, RPS6KA5, CADPS2, TESK2
Column: NIHMS2026129-supplement-Supplemental_Material__Tables__Figures__and_original_Blots.pdf-7-USP18; NIHMS2026129-supplement-Supplemental_Material__Tables__Figures__and_original_Blots.pdf-7-ENSG00000184979

Genes (41): ARID5B, TLR4, CFLAR, SLC25A22, BLOC1S3, CPNE8, TMEM221, LRRK1, NEDD9, SLC25A28, HLA-C, VPS54, IL7, SPTLC3, MOB3C, PTPRH, PML, MEIS1, STEAP4, HHAT, TLE4, VPS13C, SHISA5, QKI, ZNFX1, NEK7, CASP4, ELK4, TNFAIP2, CCNG2, THUMPD1, PCMTD1, AK4, MGRN1, ALPK1, STK17B, SIX1, CDKN1C, B4GALT1, SLC6A9, MCTP1
Column: NIHMS2026129-supplement-Supplemental_Material__Tables__Figures__and_original_Blots.pdf-8-ASPHD2; NIHMS2026129-supplement-Supplemental_Material__Tables__Figures__and_original_Blots.pdf-8-ENSG00000128203

Genes (37): CASP8, IRF3, TRIM26, LAMA3, ZFHX4, PIP4K2A, GPC6, DNPEP, P2RX7, HK2, SGPL1, SOCS3, CENPC, FLNB, PSMA5, TSKU, PMAIP1, OGFR, SMIM14, FMNL1, SAMD9, IFI16, DST, GANC, SLC30A4, USP15, MIER1, EXT1, EPHA7, TP53, C3orf62, SLC35F6, BID, DENND5A, USP42, TMCC3, SLC30A7
Column: NIHMS2026129-supplement-Supplemental_Material__Tables__Figures__and_original_Blots.pdf-9-BST2; NIHMS2026129-supplement-Supplemental_Material__Tables__Figures__and_original_Blots.pdf-9-ENSG00000130303

Genes (45): PER2, RIPK2, BTN2A2, KLF4, NAV2, ETS2, TRIM38, GLIPR2, PTPRK, EIF2AK2, GGCX, TTC39B, CREBRF, SCNN1A, LY6G5C, ZBTB5, FBXO7, MLKL, MOB3A, GCA, TMEM135, ANKFY1, NAALADL2, CYLD, KYNU, SHFL, ITM2B, DPYD, CEP126, SLC2A4, NR2F2, PABIR3, VRK2, SPPL2A, PXDC1, TRAFD1, SP140L, MIDEAS, RPS6KC1, AMPH, MAX, ATP10D, C5orf15, LGMN, MYD88
Column: NIHMS2026129-supplement-Supplemental_Material__Tables__Figures__and_original_Blots.pdf-10-NIPAL3; NIHMS2026129-supplement-Supplemental_Material__Tables__Figures__and_original_Blots.pdf-10-ENSG00000001461

Genes (43): FAR2, SERPINB1, PARP11, C19orf12, ENTREP3, ACBD5, RMI1, RBCK1, SLC38A4, EFR3A, SLC2A3, CDC42EP4, ZCCHC2, KDM4A, MTHFD2, TBC1D5, NCOA7, ZNF618, SYNRG, XIAP, KRT5, INSIG1, FAM76A, TOB1, BACH1, SFRP1, MXI1, SEL1L, NAMPT, CES2, LIMA1, ZFP36, TMEM63A, TRIM25, STOML1, SNX27, MED15, NNMT, SSBP2, ITGA6, TXNIP, SFT2D2, CLU
Column: NIHMS2026129-supplement-Supplemental_Material__Tables__Figures__and_original_Blots.pdf-11-MET; NIHMS2026129-supplement-Supplemental_Material__Tables__Figures__and_original_Blots.pdf-11-ENSG00000105976

Genes (45): OSBPL5, ACSS2, HMGCS1, STARD4, POLR2M, RIPOR2, CLIP1, RNF114, ARHGAP1, MDK, ATXN2L, CEBPZOS, CTNND1, NOL6, HEATR6, ADGRE5, APH1A, RNF24, LMO4, MTHFR, CST3, SETX, XPR1, STAT6, TMEM150C, POLR3D, PLSCR4, FAM107A, KDM6A, NUMA1, SCO1, HINFP, ASS1, SQOR, KLF10, LGALS3BP, SLC25A30, ADAM15, SLCO4A1, CBFA2T2, TMCO4, ZFYVE1, ADRB2, PARP4, SCARB2
Column: NIHMS2026129-supplement-Supplemental_Material__Tables__Figures__and_original_Blots.pdf-12-H6PD; NIHMS2026129-supplement-Supplemental_Material__Tables__Figures__and_original_Blots.pdf-12-ENSG00000049239

Genes (45): ACOT7, IKBIP, WDR11, RUNX3, CYRIA, PHF20, GDPGP1, SPECC1, NBN, GPD2, PLAT, MTHFD1, RSPRY1, LIMS1, FZD6, PATL1, CAST, FOXM1, ZDHHC9, ZMYND8, ABHD5, ELMO2, TFIP11, TOP2B, TBC1D16, APOOL, KICS2, VKORC1L1, HPS4, STN1, TRIM56, DHX36, ZNF207, TMEM237, PARD3, CAMKK2, GORASP2, KIAA1143, MKRN1, STX17, FOXO3, PTK2B, SMS, RIOK3, PITX1
Column: NIHMS2026129-supplement-Supplemental_Material__Tables__Figures__and_original_Blots.pdf-13-ASCC3; NIHMS2026129-supplement-Supplemental_Material__Tables__Figures__and_original_Blots.pdf-13-ENSG00000112249

Genes (44): CDK2, CFAP251, P3H4, MAN1A2, THEM4, B3GNT5, SLC16A14, IRX3, BDH1, ARHGAP35, ATP2B1, REPIN1, C12orf75, ERC1, IWS1, APPL2, PAG1, ORAI2, MICAL2, PIGX, KRT10, UNC119B, MYBL2, MIOS, ARLN, BMERB1, NCKIPSD, SLC35B4, CDC42EP3, UXS1, TXNL4A, MPP1, CORO2A, DENND5B, TM4SF1, VAT1, FHL2, NOP56, PRPSAP2, TPM2, GPR161, ELK3, EEF1E1, TCEAL1
Column: NIHMS2026129-supplement-Supplemental_Material__Tables__Figures__and_original_Blots.pdf-14-ZDHHC3; NIHMS2026129-supplement-Supplemental_Material__Tables__Figures__and_original_Blots.pdf-14-ENSG00000163812

Genes (45): DDX46, IL18, FBLN1, PLXNA1, UPF3B, MATN2, FAM111B, LDOC1, BRI3BP, CCN2, IL27RA, GADD45GIP1, CERCAM, ALG6, PGP, WNT5B, SEMA3C, NUDT16, SYNGR1, EFNB2, ZNF677, MGLL, PDE8B, KCNIP3, FUCA1, KHK, CD83, LARP6, GSTO2, GSE1, ZNF580, COL5A3, SV2A, TPBG, PEG10, SCARA3, RPL37A, RPGR, CERK, USP45, PRKCE, PPP1R3C, ATPSCKMT, PNN, PLAU
Column: NIHMS2026129-supplement-Supplemental_Material__Tables__Figures__and_original_Blots.pdf-15-MSRB3; NIHMS2026129-supplement-Supplemental_Material__Tables__Figures__and_original_Blots.pdf-15-ENSG00000174099

Genes (44): SORBS2, AP1M2, PPP3CB, TPH1, ATL1, NRG1, ZNF365, CAMK2N1, KCNMA1, WLS, MAP3K20, NT5DC2, BEX1, CRABP2, NMU, KIAA1549, ODC1, CFAP298, PGM2L1, RERG, PPP1R16A, AOX1, DAP, JAZF1, TCEAL3, UBTD1, CDKN2D, FRY, MTHFD2L, TPD52L1, CPM, SDC2, MCAM, ARAP3, WWC1, INPP4B, PCSK1N, B4GALNT1, COPZ2, OBSL1, LAGE3, SLC29A2, SLC22A5, PTOV1
Column: NIHMS2026129-supplement-Supplemental_Material__Tables__Figures__and_original_Blots.pdf-16-BLOC1S6; NIHMS2026129-supplement-Supplemental_Material__Tables__Figures__and_original_Blots.pdf-16-ENSG00000104164

Genes (40): MTURN, ADAMTS15, SPSB4, ASIC1, TNFRSF10D, ENO3, PDGFRL, SOX15, MARCHF9, PMEPA1, ENPP4, LOXL2, SPEG, KCNK3, BASP1, PRSS23, RNF182, LAMC2, FGFBP3, CMTM8, TMEM201, REEP2, GALNT16, CHML, ABLIM1, NLGN1, ARL4C, ZBTB8B, COTL1, MICA, TRABD2B, FBLN5, SLCO2A1, GLT8D2, PKIB, IL6R, TNS1, F2R, RAB3B, DNM1
Column: NIHMS2026129-supplement-Supplemental_Material__Tables__Figures__and_original_Blots.pdf-17-CAP2; NIHMS2026129-supplement-Supplemental_Material__Tables__Figures__and_original_Blots.pdf-17-ENSG00000112186

Genes (38): VDR, GVQW3, DTD2, HOXA5, RBP7, LMCD1, NDUFB1, DOK5, P4HA3, HHIP, CDH6, TPM1, DLK2, KLHL25, DNAJC12, GPHRB, TMEFF2, CCDC7, MPP3, NR2F1, PRSS3, CIDEC, SCN1B, TCF7, GYG2, STX1A, SLC14A1, TMEM170B, KCNJ6, ERBB3, PHEX, ADRA1B, PCDH19, CCBE1, GALNT5, INHBB, RANGRF, NEXN
Column: NIHMS2026129-supplement-Supplemental_Material__Tables__Figures__and_original_Blots.pdf-18-HES6; NIHMS2026129-supplement-Supplemental_Material__Tables__Figures__and_original_Blots.pdf-18-ENSG00000144485

Genes (24): FGF14, C10orf90, APLN, ATP6V1G2, PNMA8C, SPP1, CXCL8, FGFBP1, ALOX12B, TGFBI, THBD, EPGN, SULT1B1, FJX1, TMSB15A, NALCN, CXCL1, SULT1E1, ADAM12, THSD7A, CHIA, ANKRD1, F2RL1, EVA1A
Column: NIHMS2026129-supplement-Supplemental_Material__Tables__Figures__and_original_Blots.pdf-19-AC018730_1; NIHMS2026129-supplement-Supplemental_Material__Tables__Figures__and_original_Blots.pdf-19-ENSG00000269707

Genes (42): SMTNL1, SAMD9L, GBP4, XAF1, IDO1, HELZ2, LGALS9, HERC6, CXCL10, ISG15, PARP9, ETV7, IFI6, STAT1, RIGI, C1S, RTP4, OAS2, TRANK1, IFIT1, IFITM1, DDX60L, OAS1, IRF9, BATF2, IFIT3, IFI44L, OAS3, TRIM22, HSH2D, ANXA10, GBP1, IFIH1, DHX58, IFI27, IFI35, C1R, CMPK2, MX2, USP18, TNFSF10, TMEM140
Column: NIHMS2026129-supplement-Supplemental_Material__Tables__Figures__and_original_Blots.pdf-26-GBP1P1; NIHMS2026129-supplement-Supplemental_Material__Tables__Figures__and_original_Blots.pdf-26-ENSG00000225492

Genes (42): SHFL, TRIM5, APOL1, BST2, EPSTI1, CTSS, HERC5, IFITM3, TRIM21, EIF2AK2, IFI16, RNF213, PARP12, CIMAP1B, UBE2L6, TDRD7, IFIT2, APOL6, IL12RB1, UBA7, PLEKHA4, PARP10, SAMD9, DTX3L, IFI44, SLFN5, DDX60, HLA-F, PHF11, PARP14, IL18BP, SYNPO2, SP100, UNC93B1, ISG20, IRF7, RAMP3, TLR3, OASL, SLC15A3, BTN3A3, TNFSF13B
Column: NIHMS2026129-supplement-Supplemental_Material__Tables__Figures__and_original_Blots.pdf-27-SP110; NIHMS2026129-supplement-Supplemental_Material__Tables__Figures__and_original_Blots.pdf-27-ENSG00000135899

Genes (41): AMPH, LGALS3BP, HLA-G, BTN3A1, TAP1, LAMP3, AGRN, CEACAM1, MYD88, TAP2, TNFRSF1B, TAPBPL, ZNFX1, TRIM25, HLA-A, HLA-B, GBP3, IRF1, DIO2, STAT2, CD274, RBM43, THEMIS2, HLA-E, ERAP2, B3GNT7, LAP3, ADAR, NT5C3A, BTN3A2, PSMB9, PPM1K, PLSCR1, TRIM38, NLRC5, APOBEC3G, LY6E, SHISA5, HLA-C, PDCD1LG2, NEDD9
Column: NIHMS2026129-supplement-Supplemental_Material__Tables__Figures__and_original_Blots.pdf-28-SAMHD1; NIHMS2026129-supplement-Supplemental_Material__Tables__Figures__and_original_Blots.pdf-28-ENSG00000101347

Genes (43): ANKFY1, APOL3, MAP2K6, MOV10, MAN2A2, RSKR, STON2, TLE4, NMI, LIPA, GAL3ST4, CMTR1, TRIM14, PLSCR4, MLKL, OGFR, ERAP1, ARSA, HFE, MDK, MASTL, SECTM1, SCARB2, CEBPZOS, DSP, IRF2, RCN1, CASP10, RBCK1, TXNIP, LIMA1, LGMN, CSF1, IFIT5, ZCCHC2, NCOA7, SLFN12, PDLIM1, IL15RA, SMCHD1, SOAT1, PML, PRKD2
Column: NIHMS2026129-supplement-Supplemental_Material__Tables__Figures__and_original_Blots.pdf-29-AC018644_1

Genes (42): IRF2, MDK, RSKR, ZCCHC2, TRIM14, OGFR, TLE4, IL15RA, RBCK1, CEBPZOS, PDLIM1, MLKL, SMCHD1, MAN2A2, APOL3, SOAT1, TXNIP, PLSCR4, DSP, CASP10, SECTM1, IFIT5, LGMN, ERAP1, GAL3ST4, CSF1, RCN1, NCOA7, MAP2K6, ARSA, MOV10, PML, LIPA, SCARB2, PRKD2, STON2, SLFN12, CMTR1, ANKFY1, NMI, MASTL, LIMA1
Column: NIHMS2026129-supplement-Supplemental_Material__Tables__Figures__and_original_Blots.pdf-29-ENSG00000229677

Genes (43): RPL14, NAMPT, EEF1B2, OPTN, KLF6, MAP3K20, PRR11, EMC10, FHL2, STARD4, RAB3B, CERK, ACO1, PATL1, VAT1, MTO1, ATPSCKMT, DFFA, TFCP2L1, TRAFD1, PTK2B, TAF8, WDR35, DCP1A, NTAN1, BCAS4, PMEPA1, NLN, STX17, HDAC8, BTBD7, SYNJ2BP, BRI3BP, STN1, SSR1, RIPOR2, CST3, PTGES, HEXB, NFIA, ODC1, APOOL, PKP1
Column: NIHMS2026129-supplement-Supplemental_Material__Tables__Figures__and_original_Blots.pdf-30-MR1; NIHMS2026129-supplement-Supplemental_Material__Tables__Figures__and_original_Blots.pdf-30-ENSG00000153029

Paper: PMC12147031
